Source: Rummagene, which extracts columns of genes from supplementary tables. Genes are given as human symbols even where the study used another organism, and not in the table's order.

Genes (19): LAMA1, KDR, JCAD, SFRP1, CAV1, ADGRB1, RAMP3, CHRNA7, EPHB1, HOXB13, APOD, NGFR, ACVRL1, TAL1, EGR3, GATA4, AMOT, NPR1, PPP1R16B
Column: 41598_2025_Article_20847.nxml-Table_1-Angiogenesis_Differential_Gene_Expression

Genes (20): TLX1, ATCAY, B3GAT1, SYT13, ABCC8, IGLON5, USP43, SCN3B, VGF, SIX6, DPP10, KCNA6, EXTL1, MMD2, NAT16, MXRA5, FIGNL2, NCAN, SHD, SCG3
Column: 41598_2025_20847_MOESM1_ESM.pdf-1-Gene

Paper: PMC12546648
